Paper: PMC9380406
Source: Rummagene, which extracts columns of genes from supplementary tables. Genes are given as human symbols even where the study used another organism, and not in the table's order.

Column: MSB-18-e10663-s005.xls-Table_EV_2_GxC_eQTL_neuroseq-gene_name
Caption: 213 eQTL with evidence for GxC interactions (FDR < 5%, Materials and Methods, Table **EV2**)  Table EV2  Click here for additional data file
Genes (195): ABHD10, ABHD12B, ACKR2, ADA2, ADD2, ADSL, AKAP7, ALDH7A1, ANKRD18B, APIP, ATG10, B4GALT5, BATF3, BTBD9, C11orf24, CAMKK2, CCDC32, CCDC80, CCZ1B, CD14, CD36, CDC42SE2, CEACAM21, CENPP, CERS5, CHDH, CHEK1, CHRNA3, CHRNA5, CKAP2, CNOT6L, COLGALT2, CPNE1, CRB2, CRYBB2, CRYBG2, CRYZ, CTSF, CYB5A, CYP4V2, DAAM1, DHDH, DHRS4L2, DNAJA1, DNAJC15, DNPH1, ECHDC3, ECRG4, EFHB, EIF5A, EPCAM, EXT2, EYA3, FAHD1, FAXC, FBP1, FBXO27, FN3K, GALNT10, GM2A, GPR171, GPR22, GSTT1, GUCY2D, HMBOX1, HSD17B4, HSPA4, IGSF22, IKBIP, IRF5, ITGB3BP, KANK3, KIAA0513, KIF17, KIF6, KLK10, KLRC2, KNOP1, LKAAEAR1, LSM6, MAP1B, MAST3, MEIOB, MGST3, MIX23, MPHOSPH9, MTERF4, MUC20, MYDGF, MYO5B, MZT2A, NAPRT, NDST4, NEK3, NEK8, NFATC4, NINJ1, NIPAL1, NQO2, NSUN2, NUSAP1, OCLN, ORAI2, PCDHA9, PCMTD1, PDE4DIP, PDZD7, PEX6, PGBD5, PGBDF, PHGDH, PHLDA2, PHOSPHO2, PLEKHB1, POMZP3, PPP1R9A, PRKCA, PRKCB, PRPH, PRPH2, PRSS3, PRSS36, PTBP2, QNG1, QPRT, RASSF4, RBMS1, REEP3, RESP18, RFPL2, RGS14, RHEBL1, RMI2, RNF24, ROPN1B, RPL10A, RPS26, RTL10, RWDD2B, SAR1A, SEL1L3, SENP2, SIRAL2, SLC18A2, SLC22A15, SLC25A27, SLC35E2B, SLC44A2, SLC8A1, SMDT1, SNX32, SPATA20, SRCIN1, STAT6, SUMF1, SUN1, SYCE3, TBCA, TBCK, TES, THAP5, THNSL2, TMEM190, TMEM38B, TMEM97, TNFRSF9, TPD52L1, TRIT1, TSPAN15, TSPYL1, TTLL3, TUB, TUBB4B, TUBGCP4, TYW3, UBA6, UTS2, VSTM2B, VWA5A, VWC2, WDR11, WFDC3, WNT3, XKR9, YWHAE, ZBBX, ZC3HAV1, ZFR2, ZG16B, ZNF423, ZNF552, ZNF738, ZNF77, ZNG1B, ZP3

Column: MSB-18-e10663-s005.xls-Table_EV_2_GxC_eQTL_neuroseq-ensembl_gene_id
Caption: 213 eQTL with evidence for GxC interactions (FDR < 5%, Materials and Methods, Table **EV2**)  Table EV2  Click here for additional data file
Genes (192): ABHD10, ABHD12B, ACKR2, ADA2, ADD2, ADSL, AKAP7, ALDH7A1, ANKRD18B, APIP, ATG10, B4GALT5, BATF3, BTBD9, C11orf24, CAMKK2, CCDC32, CCDC80, CCZ1B, CD14, CD36, CDC42SE2, CEACAM21, CENPP, CERS5, CHDH, CHEK1, CHRNA3, CHRNA5, CKAP2, CNOT6L, COLGALT2, CPNE1, CRB2, CRYBB2, CRYBG2, CRYZ, CTSF, CYB5A, CYP4V2, DAAM1, DHDH, DHRS4L2, DNAJA1, DNAJC15, DNPH1, ECHDC3, ECRG4, EFHB, EIF5A, EPCAM, EXT2, EYA3, FAHD1, FAXC, FBP1, FBXO27, FN3K, GALNT10, GM2A, GPR171, GPR22, GUCY2D, HMBOX1, HSD17B4, HSPA4, IGSF22, IKBIP, IRF5, ITGB3BP, KANK3, KIAA0513, KIF17, KIF6, KLK10, KLRC2, KNOP1, LKAAEAR1, LSM6, MAP1B, MAST3, MEIOB, MGST3, MIX23, MPHOSPH9, MTERF4, MUC20, MYDGF, MYO5B, MZT2A, NAPRT, NDST4, NEK3, NEK8, NFATC4, NINJ1, NIPAL1, NQO2, NSUN2, NUSAP1, OCLN, ORAI2, PCDHA9, PCMTD1, PDE4DIP, PDZD7, PEX6, PGBD5, PHGDH, PHLDA2, PHOSPHO2, PLEKHB1, POMZP3, PPP1R9A, PRKCA, PRKCB, PRPH, PRPH2, PRSS3, PRSS36, PTBP2, QNG1, QPRT, RASSF4, RBMS1, REEP3, RESP18, RFPL2, RGS14, RHEBL1, RMI2, RNF24, ROPN1B, RPL10A, RPS26, RTL10, RWDD2B, SAR1A, SEL1L3, SENP2, SIRAL2, SLC18A2, SLC22A15, SLC25A27, SLC44A2, SLC8A1, SMDT1, SNX32, SPATA20, STAT6, SUMF1, SUN1, SYCE3, TBCA, TBCK, TES, THAP5, THNSL2, TMEM190, TMEM38B, TMEM97, TNFRSF9, TPD52L1, TRIT1, TSPAN15, TSPYL1, TTLL3, TUB, TUBB4B, TUBGCP4, TYW3, UBA6, UTS2, VSTM2B, VWA5A, VWC2, WASHC2A, WDR11, WFDC3, WNT3, XKR9, YWHAE, ZBBX, ZC3HAV1, ZFR2, ZG16B, ZNF423, ZNF552, ZNF738, ZNF77, ZNG1B, ZP3

Column: MSB-18-e10663-s006.xls-Table_EV_1_GxC_eQTL_endodiff-gene_name
Caption: substantially larger number GxC effects (322 vs. 183, FDR < 5%; Fig 3A, Table **EV1**)  Table EV1  Click here for additional data file
Genes (301): ABHD12, ABHD6, ACKR3, ACTA1, ADA2, ADCK1, ADD2, AEN, AHSP, ALCAM, ANKS1B, APOBEC3B, APOBEC3F, ARHGAP11A, ARHGAP24, ASRGL1, ATG10, AURKC, BBC3, BCKDHA, BLOC1S3, BST2, C14orf119, C19orf33, C20orf96, CABIN1, CALHM6, CAMKK2, CASP6, CCHCR1, CD151, CD1D, CD52, CD59, CDC42EP3, CDRT4, CENPU, CFAP95, CGNL1, CHST13, CHST4, CLDN11, CLGN, CNOT9, CNTNAP2, COA6, COBLL1, COL6A2, CPZ, CRELD1, CRHBP, CRLF1, CRYBB1, CRYGD, CRYZ, CSNK2B, CST1, CTBS, CUL4A, CYBRD1, DACT1, DECR2, DHDH, DIS3L, DISP1, DNAAF3, DNAJC15, DNAJC18, DPEP3, DPYSL4, DUS3L, DUSP16, DYDC2, ECRG4, ELP5, ENTPD5, ERICH1, EXOC6B, FAH, FAM117B, FAM167A, FBLN1, FBP1, FLOT1, FN1, GGT1, GIGYF1, GLB1L2, GLIPR1L1, GLRX, GMCL1, GNA14, GPM6A, GPR137B, GRID2, GSDMD, GSTT1, GSTT2, GSTT2B, GTF2A2, H3C2, H3C8, HES4, HES6, HEXIM1, HLA-C, HLA-DQB1, HLA-DRB1, HLA-E, HRAS, HSPA1A, HTR7, IER3, IFI16, IFI27, IFI30, IFITM3, IFNLR1, IGFBPL1, ITGB3BP, ITIH5, KALRN, KCNK1, KDM7A, KDR, KLKB1, KRT7, KYAT3, LANCL2, LAPTM4A, LHFPL6, LIMCH1, LRRC69, LSS, LTC4S, LYNX1, LYPD2, LYRM9, MACROD2, MATN3, MCM8, MCUB, MDFI, METAP2, METTL27, MIX23, MLLT3, MLPH, MRPL28, MT1G, MYOCD, NAAA, NANOG, NANOGP8, NAPRT, NEK3, NHERF1, NIPAL1, NKD2, NME7, NQO2, NR4A1, NSUN5, NTS, PALLD, PDK1, PDZD8, PELI1, PELP1, PEX6, PLA2G4C, PLAC9, PLAGL1, PLAU, PLEKHB1, PLPP4, PNRC2, POMZP3, POU5F1, PPIP5K2, PRAC1, PRKCQ, PROCR, PTGR1, PTGR2, PXK, RAB17, RAB6A, RAD51C, RASL11B, RBCK1, RBFA, RBMS3, RCAN3, RCC1L, RDH10, REEP3, RFTN1, RHBG, RHOC, RHOD, RIPK4, RIPOR2, RPS26, RWDD2B, S1PR1, S1PR3, SALL2, SAR1A, SCAMP5, SCG5, SDHAF4, SDSL, SELENOI, SEMA4C, SERPINF1, SH3BGR, SH3YL1, SHMT1, SIK3, SIRAL2, SLC16A9, SLC22A31, SLC25A24, SLC2A14, SLC2A8, SLC47A1, SLC5A9, SLFN12, SMIM1, SMIM20, SNRNP25, SNRNP27, SNX25, SORL1, SP8, SPATA6, SPINK5, SPIRE1, SPP1, SPSB2, SPTSSB, SRR, ST6GAL2, ST6GALNAC3, STARD5, STEAP1B, STEAP2, STK39, STMN2, SURF2, SYT3, TBK1, TBXAS1, TDP2, TDRD7, TFB1M, TGFB1I1, THNSL2, TMED8, TMEM101, TMEM177, TMEM38B, TMEM50B, TMEM64, TNFRSF11A, TNNI3, TRDN, TTC23, TTC32, TVP23C, TVP23C-CDRT4, TYW1B, TYW3, UBA6, UCKL1, ULK4, UPK1B, UPK3B, USP18, VAMP4, VAMP5, VASH2, VIPR2, VWDE, WFIKKN1, XAB2, YEATS4, ZDHHC19, ZDHHC2, ZNF114, ZNF331, ZNF418, ZNF461, ZNF69, ZNF726, ZNF738, ZNF749, ZNF816-ZNF321P, ZNG1A, ZNHIT3

Column: MSB-18-e10663-s006.xls-Table_EV_1_GxC_eQTL_endodiff-ensembl_gene_id
Caption: substantially larger number GxC effects (322 vs. 183, FDR < 5%; Fig 3A, Table **EV1**)  Table EV1  Click here for additional data file
Genes (293): ABHD12, ABHD6, ACKR3, ACTA1, ADA2, ADCK1, ADD2, AEN, AHSP, ALCAM, ANKS1B, APOBEC3B, APOBEC3F, ARHGAP11A, ARHGAP24, ASRGL1, ATG10, AURKC, BBC3, BCKDHA, BLOC1S3, BST2, C14orf119, C19orf33, C20orf96, CABIN1, CALHM6, CAMKK2, CASP6, CCHCR1, CD151, CD1D, CD52, CD59, CDC42EP3, CDRT4, CENPU, CFAP95, CGNL1, CHST13, CHST4, CLDN11, CLGN, CNOT9, CNTNAP2, COA6, COBLL1, COL6A2, CPZ, CRELD1, CRHBP, CRLF1, CRYBB1, CRYGD, CRYZ, CSNK2B, CST1, CTBS, CUL4A, CYBRD1, DACT1, DECR2, DHDH, DIS3L, DISP1, DNAAF3, DNAJC15, DNAJC18, DPEP3, DPYSL4, DUS3L, DUSP16, DYDC2, ECRG4, ELP5, ENTPD5, ERICH1, EXOC6B, FAH, FAM117B, FAM167A, FBLN1, FBP1, FLOT1, FN1, GGT1, GIGYF1, GLB1L2, GLIPR1L1, GLRX, GMCL1, GNA14, GPM6A, GPR137B, GRID2, GSDMD, GSTT2, GSTT2B, GTF2A2, HES4, HES6, HEXIM1, HLA-C, HLA-DQB1, HLA-DRB1, HLA-E, HRAS, HSPA1A, HTR7, IER3, IFI16, IFI27, IFI30, IFITM3, IFNLR1, IGFBPL1, ITGB3BP, ITIH5, KALRN, KCNK1, KDM7A, KDR, KLKB1, KRT7, KYAT3, LANCL2, LAPTM4A, LHFPL6, LIMCH1, LRRC69, LSS, LTC4S, LYNX1, LYPD2, LYRM9, MACROD2, MATN3, MCM8, MCUB, MDFI, METAP2, METTL27, MIX23, MLLT3, MLPH, MRPL28, MT1G, MYOCD, NAAA, NANOG, NAPRT, NEK3, NHERF1, NIPAL1, NKD2, NME7, NQO2, NR4A1, NSUN5, NTS, PALLD, PDK1, PDZD8, PELI1, PELP1, PEX6, PLA2G4C, PLAC9, PLAGL1, PLAU, PLEKHB1, PLPP4, PNRC2, POMZP3, POU5F1, PPIP5K2, PRAC1, PRKCQ, PROCR, PTGR1, PTGR2, PXK, RAB17, RAB6A, RAD51C, RASL11B, RBCK1, RBFA, RBMS3, RCAN3, RDH10, REEP3, RFTN1, RHBG, RHOC, RHOD, RIPK4, RIPOR2, RPS26, RWDD2B, S1PR1, S1PR3, SALL2, SAR1A, SCAMP5, SCG5, SDHAF4, SDSL, SELENOI, SEMA4C, SERPINF1, SH3BGR, SH3YL1, SHMT1, SIK3, SIRAL2, SLC16A9, SLC22A31, SLC25A24, SLC2A14, SLC2A8, SLC47A1, SLC5A9, SLFN12, SMIM1, SMIM20, SNRNP25, SNRNP27, SNX25, SORL1, SP8, SPATA6, SPINK5, SPIRE1, SPP1, SPSB2, SPTSSB, SRR, ST6GAL2, ST6GALNAC3, STARD5, STEAP1B, STEAP2, STK39, STMN2, SURF2, SYT3, TBK1, TBXAS1, TDP2, TDRD7, TFB1M, TGFB1I1, THNSL2, TMED8, TMEM101, TMEM177, TMEM38B, TMEM50B, TMEM64, TNFRSF11A, TNNI3, TRDN, TTC23, TTC32, TVP23C, TVP23C-CDRT4, TYW3, UBA6, UCKL1, ULK4, UPK1B, UPK3B, USP18, VAMP4, VAMP5, VASH2, VIPR2, VWDE, WFIKKN1, XAB2, YEATS4, ZDHHC19, ZDHHC2, ZNF114, ZNF331, ZNF418, ZNF461, ZNF69, ZNF726, ZNF738, ZNF749, ZNG1A
